Source: Rummagene, which extracts columns of genes from supplementary tables. Genes are given as human symbols even where the study used another organism, and not in the table's order.

Genes (7): ADA AMPD1 ATIC FPGS GGH ITPA MTHFR
Column: v1.xml-Table_1-Gene

Paper: PMC13815559
